Source: Rummagene, which extracts columns of genes from supplementary tables. Genes are given as human symbols even where the study used another organism, and not in the table's order.

Genes (7): CD19, NT5E, PTPRC, CD14, CD34, NCAM1, THY1
Column: BioProtoc-13-24-4900.nxml--Unnamed_0
Caption: Resuspend cell pellets in surface marker stain mixture (see **Table 1**)  Antibody information for cell phenotype panelsHuman PBMCs panel antibodiesCD14CD16CD19CD56HLA-DRHuman MSCs panel antibodiesCD34CD45CD73CD90CD105

Paper: PMC10751237
